Source: Rummagene, which extracts columns of genes from supplementary tables. Genes are given as human symbols even where the study used another organism, and not in the table's order.

Genes (7): C2 MT-ATP6 MT-ATP8 MT-ND1 MT-ND4 MT-ND4L MT-ND5
Column: ddab312.nxml--MT-Gene
Caption: we observed 404 mtSNVs that display metabolite ratio associations at a genome-wide significance level. **Table 1**  Estimates of the model parameters for the 40 most significant mtSNVs12SrRNAND1ND4LND4ATP6ND5CYBCO2ATP8CO1tRNACO3

Genes (10): C2 MT-ATP6 MT-ATP8 MT-ND1 MT-ND2 MT-ND3 MT-ND4 MT-ND4L MT-ND5 MT-ND6
Column: supplementary_table1_ddab312.docx-0-MT-Gene
Caption: More details about the estimated model parameters for each significant mtSNV are given in **Supplementary Material, Table S1**  Click here for additional data file

Paper: PMC9523559
